Source: Rummagene, which extracts columns of genes from supplementary tables. Genes are given as human symbols even where the study used another organism, and not in the table's order.

Genes (1491): A2ML1, AARS1, AASDHPPT, ABHD14B, ABI1, ACAA2, ACACA, ACADM, ACAT1, ACAT2, ACE, ACLY, ACO1, ACOT11, ACOT13, ACOT7, ACP1, ACP3, ACP7, ACTB, ACTBL2, ACTG1, ACTN1, ACTN4, ACTR1A, ACTR1B, ACTR2, ACTR3, ACY1, ACYP1, ADA, ADAM10, ADAM15, ADAM9, ADAMTS1, ADAMTSL4, ADGRG1, ADH5, ADIRF, ADNP, ADPGK, ADSS2, AGA, AGR2, AGRN, AHCTF1, AHCY, AHCYL1, AHNAK, AHSA1, AIMP1, AK1, AK2, AKR1A1, AKR1B1, AKR1B10, AKR1C1, AKR1C3, AKR7A2, ALAD, ALCAM, ALDH16A1, ALDH1A3, ALDH2, ALDH7A1, ALDH9A1, ALDOA, ALDOC, ALOX15B, ALYREF, ANG, ANGPT1, ANGPTL4, ANKFY1, ANP32B, ANPEP, ANTXR1, ANXA1, ANXA11, ANXA3, ANXA4, ANXA5, ANXA7, ANXA8L1, AOC1, AP1M1, AP1S1, AP2M1, APEH, APLP2, APMAP, APOB, APOC3, APP, APPL1, APRT, AREG, ARF4, ARF5, ARF6, ARG1, ARHGAP1, ARHGDIA, ARHGDIB, ARL1, ARL2, ARL3, ARPC1A, ARPC1B, ARPC2, ARPC3, ARPC4, ARPC5, ARPC5L, ARRDC1, ARSA, ASAH1, ASL, ASS1, ATIC, ATP1A1, ATP1B1, ATP1B3, ATP2B1, ATP5F1A, ATP5F1B, ATP5F1C, ATP5PD, ATP6AP1, ATP6AP2, ATP6V0D1, ATP6V1A, ATP6V1B2, ATP6V1C1, ATP6V1D, ATP6V1E1, ATP6V1F, ATP6V1G1, ATP6V1H, ATRN, ATXN10, AXL, AZGP1, B2M, B3GAT3, B3GNT2, B4GALT1, B4GALT5, B4GAT1, BAIAP2, BAIAP2L1, BANF1, BASP1, BAX, BCR, BGN, BID, BKGD, BLMH, BLVRA, BLVRB, BMP1, BMP2, BMP5, BOLA2, BOLA3, BPNT1, BRK1, BROX, BSG, BST2, BTD, C1GALT1C1, C1QBP, C1QL1, C1QTNF3, C1R, C1RL, C1S, C1orf116, C2orf69, C3, CA2, CAB39, CACNA2D1, CACYBP, CAD, CALM1, CALML5, CALR, CALU, CAND1, CANT1, CANX, CAP1, CAPG, CAPN1, CAPN2, CAPN7, CAPNS1, CAPS, CAPZA1, CAPZA2, CAPZB, CARHSP1, CARMIL1, CASK, CASP14, CAT, CBR1, CBR3, CC2D1A, CCDC25, CCDC80, CCL20, CCN1, CCN2, CCN5, CCT2, CCT3, CCT4, CCT5, CCT6A, CCT7, CCT8, CD109, CD14, CD151, CD276, CD2AP, CD44, CD46, CD55, CD58, CD59, CD81, CD82, CD9, CDA, CDC37, CDC42, CDC42BPB, CDCP1, CDH1, CDH13, CDH2, CDK1, CDK6, CEMIP2, CFAP20, CFB, CFD, CFH, CFI, CFL1, CFL2, CHAD, CHEK1, CHGB, CHID1, CHMP1A, CHMP2A, CHMP2B, CHMP3, CHMP4B, CHMP5, CHP1, CHST14, CILP2, CKAP4, CKMT1A, CLASP1, CLIC1, CLIC3, CLIC4, CLN5, CLSTN1, CLSTN3, CLTC, CLU, CMPK1, CNDP2, CNN2, CNOT1, CNP, CNTN1, COCH, COL11A1, COL12A1, COL16A1, COL18A1, COL1A1, COL1A2, COL2A1, COL4A1, COL4A2, COL5A1, COL6A1, COL6A2, COL6A3, COL7A1, COMMD1, COMP, COMT, COPA, COPS4, COPS6, COPS8, CORO1A, CORO1B, COTL1, COX4I1, CPA4, CPE, CPM, CPNE1, CPNE3, CPPED1, CPVL, CRABP2, CREG1, CRELD2, CRIM1, CRISPLD2, CRK, CRKL, CRTAP, CRYZ, CS, CSE1L, CSF1, CSK, CSNK2B, CSPG4, CSRP1, CST3, CST6, CSTA, CSTB, CTBS, CTH, CTNNB1, CTNND1, CTSA, CTSB, CTSC, CTSD, CTSF, CTSH, CTSL, CTSS, CTSV, CTSZ, CTTN, CUL3, CUL4B, CUTA, CXADR, CXCL1, CXCL16, CXCL3, CXCL5, CXCL8, CYB5A, CYB5R3, CYFIP1, CYRIB, CZIB, DAG1, DARS1, DBI, DBNL, DCD, DCN, DCTD, DCTN2, DCXR, DDAH1, DDAH2, DDB1, DDR1, DDX23, DDX3X, DDX5, DERA, DHRS4, DHX36, DIP2B, DIPK2A, DKK1, DLG1, DLG3, DLK2, DMBT1, DNAJA1, DNAJA2, DNAJB1, DNAJB4, DNAJB6, DNAJC13, DNAJC5, DNAJC7, DNASE1L1, DNASE2, DNM2, DNPEP, DNPH1, DPP3, DPP7, DPYSL2, DSC2, DSC3, DSG1, DSG2, DSG3, DSP, DST, DSTN, DUSP23, DUSP3, DUT, DYNC1H1, DYNLL1, DYNLRB1, ECE1, ECH1, ECHDC1, ECHS1, ECI1, ECM1, EDF1, EEA1, EEF1E1, EEF1G, EEF2, EFEMP1, EFHD2, EFNA1, EFNA5, EFNB1, EGFR, EHD1, EHD2, EHD4, EIF2A, EIF2S1, EIF3B, EIF3E, EIF3H, EIF3I, EIF3K, EIF4A1, EIF4E, EIF6, ELOB, EML2, ENDOD1, ENG, ENO1, ENO2, ENOPH1, ENTPD6, EPB41L2, EPCAM, EPDR1, EPHA2, EPHB2, EPHB3, EPHB4, EPS8, EPS8L2, ERAP1, ERBIN, ERP29, ERP44, ESD, ESF1, ETFA, ETFB, EXOSC9, EXT2, EXTL2, EZR, F11R, F3, FABP3, FABP5, FAH, FAM162A, FAM20C, FAM234A, FAM3A, FAM3C, FAP, FASN, FAT1, FBL, FBLN1, FBLN2, FBN1, FBP1, FBXO2, FGFBP1, FGFR4, FH, FKBP1A, FKBP2, FKBP4, FKBP5, FLNA, FLNB, FLOT1, FLRT3, FMOD, FN1, FNBP1L, FSCN1, FST, FSTL1, FSTL3, FTH1, FTL, FUCA1, FUCA2, FURIN, G6PD, GAA, GALC, GALE, GALK1, GALNS, GALNT2, GALNT3, GALNT7, GANAB, GAPDH, GART, GAS6, GATD1, GBA1, GBE1, GBP1, GCNT1, GDA, GDI2, GET3, GFER, GFPT1, GFUS, GGCT, GGH, GIPC1, GLA, GLB1, GLG1, GLO1, GLOD4, GLRX, GLRX3, GLTP, GM2A, GMDS, GMPPA, GMPPB, GNA11, GNAI1, GNAI2, GNAI3, GNAQ, GNAS, GNB1, GNB2, GNG12, GNL1, GNPDA1, GNPTG, GNS, GOLGA4, GOLM1, GOT1, GOT2, GPC1, GPC6, GPI, GPRC5A, GPX1, GRB2, GRHPR, GRIPAP1, GRN, GSN, GSR, GSS, GSTA3, GSTO1, GSTP1, GUSB, GYG1, H1-5, H3C1, H4C1, HABP2, HADHB, HAGH, HAPLN3, HBS1L, HDDC2, HDGF, HDHD2, HDLBP, HEATR5B, HEBP1, HEBP2, HEXA, HEXB, HGFAC, HGS, HIBCH, HIKESHI, HINT1, HLA-A, HLA-C, HMGB1, HMGB2, HMOX1, HNRNPA1, HNRNPC, HNRNPD, HNRNPDL, HNRNPK, HNRNPL, HNRNPM, HPCAL1, HPRT1, HS6ST2, HSD17B12, HSP90AA1, HSP90AB1, HSP90B1, HSPA13, HSPA2, HSPA4, HSPA5, HSPA8, HSPA9, HSPB1, HSPD1, HSPE1, HSPG2, HSPH1, HTRA1, HUWE1, HYOU1, IAH1, IARS1, ICAM1, ICOSLG, IDE, IDH1, IDH2, IFI30, IFT25, IGF2, IGF2R, IGFBP2, IGFBP3, IGFBP4, IGFBP5, IGFBP6, IGFBP7, IGSF8, IL11, IL18, IL1A, IL1RAP, IL1RN, IL33R, IL36G, IL6, IL6ST, IMPA1, IMPDH2, INA, INHA, INHBA, IQGAP1, IQGAP2, IRF6, ISG15, ISOC1, IST1, ITCH, ITGA3, ITGA6, ITGAV, ITGB1, ITGB4, ITGB5, ITGBL1, ITM2B, ITSN2, IVL, JAG1, JMJD8, JUP, KARS1, KAZALD1, KCTD12, KIF23, KIRREL1, KLK6, KLKB1, KPNA4, KPNB1, KRT18, LAD1, LAMA3, LAMA4, LAMA5, LAMB1, LAMB2, LAMB3, LAMC1, LAMC2, LAMP1, LAMTOR2, LANCL1, LAP3, LASP1, LCN2, LCP1, LDHA, LDHB, LDLR, LFNG, LGALS1, LGALS3, LGALS3BP, LGALS8, LGMN, LIF, LIN7C, LIPA, LIPG, LMAN1, LMAN2, LOX, LOXL1, LOXL2, LPL, LRG1, LRP6, LRP8, LRRC57, LRSAM1, LSM6, LSR, LTA4H, LTBP1, LTBP2, LTBP3, LTBP4, LUZP1, LXN, LYN, LYPD3, LYPLA1, LYPLA2, LYPLAL1, LYZ, MACROH2A1, MAN1A1, MAN2A1, MAN2B1, MAN2B2, MANF, MAP2K1, MAP4, MAP4K4, MAPK1, MAPK14, MAPK3, MARCKS, MARCKSL1, MASP1, MAT2B, MATN2, MCAM, MDH1, MDH2, MDK, MELTF, MET, METRNL, MFAP1, MFAP2, MFGE8, MGAT1, MGAT5, MGP, MIA, MICA, MIEN1, MIF, MINPP1, MMP13, MMP14, MMP15, MMP2, MMP7, MMP9, MOGS, MON2, MOV10, MPHOSPH8, MPI, MPST, MSLN, MSN, MSRA, MST1, MTHFD1, MTHFD2, MTM1, MTMR2, MTPN, MVB12A, MVP, MYDGF, MYG1, MYH10, MYH14, MYH9, MYL6, MYL6B, MYO1B, MYO1C, MYO1E, MYO6, MYOF, NAA15, NAA50, NACA, NAGA, NAGK, NAGLU, NAMPT, NANS, NAPA, NAPRT, NARS1, NAXE, NCKAP1, NCOA5, NCSTN, NDRG1, NDRG3, NEB, NECTIN1, NECTIN2, NECTIN4, NEDD4, NEDD8, NEGR1, NELL2, NENF, NEU1, NHERF1, NHERF2, NIBAN1, NIBAN2, NID1, NID2, NIT1, NIT2, NME1, NME2, NME3, NOTCH2, NOTCH3, NPC2, NPEPPS, NPNT, NQO1, NQO2, NR2C2AP, NRAS, NRP1, NRP2, NSF, NT5C, NTN4, NUBP1, NUCB1, NUCB2, NUCLEOLIN, NUDCD2, NUDT1, NUDT14, NUDT3, NUDT5, NUDT9, NUMA1, NUTF2, OAF, OGFOD3, OLA1, OLFML3, OLR1, OSTF1, OTUB1, OXSR1, P3H1, P4HB, PA2G4, PABPC1, PABPN1, PACSIN2, PACSIN3, PAFAH1B1, PAFAH1B2, PAFAH1B3, PAICS, PALS1, PAM, PAPPA, PARK7, PATJ, PAXX, PCBD1, PCBP1, PCBP2, PCDHGC3, PCK2, PCMT1, PCNA, PCOLCE2, PCSK5, PCSK6, PCSK9, PCYOX1, PDCD10, PDCD5, PDCD6, PDCD6IP, PDGFC, PDGFD, PDGFRL, PDHB, PDIA3, PDIA6, PDLIM2, PDXK, PDXP, PDZD11, PEBP1, PEF1, PEPD, PF4, PFAS, PFDN2, PFKL, PFKM, PFKP, PFN1, PFN2, PGAM1, PGD, PGK1, PGLS, PGM1, PGM2, PGRMC1, PHB1, PHB2, PHGDH, PHPT1, PI3, PI4K2A, PIN4, PIP4K2C, PITPNA, PITPNB, PKM, PKP1, PLA2G15, PLAA, PLAT, PLAU, PLAUR, PLBD2, PLD3, PLEC, PLIN2, PLOD1, PLOD2, PLOD3, PLPBP, PLS1, PLSCR1, PLTP, PLXNA1, PLXNB2, PM20D2, PMM2, PMPCA, PNP, PNPO, PODXL, POP1, PPA1, PPA2, PPBP, PPCS, PPFIA1, PPFIBP1, PPIA, PPIB, PPIC, PPIL1, PPL, PPP1CA, PPP1CB, PPP1R13L, PPP1R7, PPP2CA, PPP2CB, PPP2R1A, PPP2R1B, PPP3CC, PPT1, PRCP, PRDX1, PRDX2, PRDX3, PRDX4, PRDX5, PRDX6, PRG4, PRKACA, PRKAG1, PRKAR2A, PRKCD, PRKCI, PRNP, PROCR, PROM2, PRPS2, PRRC2A, PRSS12, PRSS22, PRSS23, PRSS8, PSAP, PSAT1, PSMA1, PSMA2, PSMA3, PSMA4, PSMA5, PSMA6, PSMA7, PSMB1, PSMB2, PSMB3, PSMB4, PSMB5, PSMB6, PSMB7, PSMB8, PSMB9, PSMC5, PSMC6, PSMD1, PSMD11, PSMD12, PSMD13, PSMD14, PSMD2, PSMD3, PSMD6, PSMD7, PSMD8, PSME1, PSME2, PTBP1, PTGES3, PTGR1, PTMA, PTPA, PTPN23, PTPN6, PTPRF, PTPRG, PTPRS, PTRHD1, PTX3, PUDP, PVR, PXDN, PYCARD, PYGB, PYGL, QDPR, QSOX1, QSOX2, RAB10, RAB13, RAB14, RAB18, RAB1A, RAB1B, RAB21, RAB22A, RAB2A, RAB34, RAB35, RAB3D, RAB3GAP1, RAB5A, RAB5C, RAB6A, RAB7A, RAB8A, RACGAP1, RACK1, RALA, RALB, RAN, RAP1A, RAP1B, RAP1GDS1, RAP2B, RARRES1, RARS1, RBBP9, RBP4, RDX, RHOA, RHOC, RHOG, RIDA, RIPOR1, RNASE4, RNASET2, RNH1, RNPEP, ROBO1, RP2, RPE, RPL10A, RPL11, RPL12, RPL14, RPL15, RPL22, RPL23, RPL23A, RPL24, RPL27, RPL28, RPL3, RPL30, RPL31, RPL35A, RPL4, RPL5, RPL7, RPL7A, RPLP1, RPLP2, RPS11, RPS13, RPS14, RPS15A, RPS16, RPS18, RPS19, RPS2, RPS20, RPS25, RPS28, RPS3, RPS3A, RPS5, RPS7, RPS8, RPS9, RPSA, RRAS2, RRM1, RSU1, RTN3, RTN4, RUVBL1, RUVBL2, S100A10, S100A11, S100A13, S100A14, S100A16, S100A4, S100A6, S100A7, S100A8, S100A9, S100P, SAFB2, SAR1A, SBSN, SCAMP3, SCARB1, SCARB2, SCG2, SCP2, SCPEP1, SCRIB, SCRN2, SDC1, SDC4, SDCBP, SDF4, SDHB, SEC13, SEC14L2, SECTM1, SELENOF, SEMA3A, SEMA3B, SEMA3C, SEMA3F, SEMA4C, SEMA4D, SEPTIN11, SEPTIN7, SERBP1, SERPINA1, SERPINA3, SERPINB1, SERPINB2, SERPINB3, SERPINB4, SERPINB5, SERPINB6, SERPINB7, SERPINB8, SERPINB9, SERPINC1, SERPINE1, SERPINE2, SERPINH1, SERPINI1, SFN, SFRP1, SH3BGRL, SH3BGRL3, SH3GL1, SHMT1, SHMT2, SIAE, SIN3A, SKP1, SLC16A1, SLC1A5, SLC25A5, SLC2A1, SLC38A1, SLC3A2, SLC44A1, SLC44A2, SLC7A5, SLIT2, SLK, SLPI, SMARCA4, SMC2, SMC3, SMOC1, SMPD1, SMS, SNAP23, SND1, SNF8, SNRPD2, SNRPD3, SNRPE, SNX12, SNX2, SNX3, SNX9, SOD1, SOD2, SORD, SPAG9, SPARC, SPINK5, SPINT1, SPINT2, SPOCK2, SPON1, SPON2, SPR, SPTAN1, SPTBN1, SPTBN2, SQSTM1, SRC, SRI, SRP14, SRP9, SRPRA, SRPX2, SRSF1, SRSF2, SRSF7, SSBP1, SSR4, ST14, ST3GAL4, ST6GAL1, STAMBP, STAU1, STC1, STC2, STEAP4, STK10, STK24, STK26, STMN1, STUB1, STX12, STX3, STX7, STXBP1, STXBP2, STXBP3, SUB1, SUCLA2, SUCLG1, SULF2, SVEP1, SYAP1, SYNE2, SYPL1, TACSTD2, TAGLN2, TALDO1, TARS1, TAX1BP3, TBC1D15, TBC1D4, TBCA, TCP1, TDP2, TFG, TFIP11, TFPI2, TFRC, TGFB1, TGFB2, TGFBI, TGM2, TGS1, THBS1, THBS4, THRAP3, THSD4, TIAL1, TIMP1, TIMP2, TIMP3, TIMP4, TINAGL1, TKFC, TKT, TLE3, TLL1, TLN1, TM9SF2, TMED4, TMEM132A, TNC, TNFAIP2, TNFAIP6, TNFRSF11B, TNFRSF1A, TNFSF13, TNPO1, TOLLIP, TOMM70, TOR1B, TP53I3, TPI1, TPM3, TPM4, TPMT, TPP1, TPPP3, TPT1, TRAP1, TRIM11, TRIP10, TRMT112, TSG101, TSKU, TSLIG1, TTC38, TTN, TUBA1B, TUBA4A, TUBB, TUBB2A, TUBB3, TUBB4B, TUBB6, TUBB8, TUFM, TWF2, TWSG1, TXLNA, TXN, TXNDC16, TXNDC17, TXNDC5, TXNL1, TXNRD1, UBA1, UBAC1, UBE2G1, UBE2K, UBE2L3, UBE2M, UBE2N, UBE2V1, UBE2V2, UCHL3, UEVLD, UFC1, UFM1, UGDH, UGGT1, UGP2, ULBP2, UQCRC2, USP14, UXS1, VAMP3, VAMP7, VASN, VASP, VAT1, VCAN, VCL, VCP, VDAC1, VDAC2, VDAC3, VEGFA, VEGFC, VGF, VIM, VNN1, VPS26A, VPS28, VPS29, VPS35, VPS36, VPS37B, VPS4B, VPS50, VTA1, WARS1, WASF2, WASL, WDR1, WDR33, WFDC2, WIZ, WNT5A, XPNPEP1, XYLT1, YARS1, YBX1, YES1, YKT6, YWHAB, YWHAE, YWHAG, YWHAH, YWHAQ, YWHAZ
Column: mmc8.xlsx-Sup_Table_6-Unnamed_1

Paper: PMC8041663 (part 2 of 2)
